Paper: PMC13813139
Gene lists read by software from the paper's tables and supplementary files (Rummagene). Names were converted to human gene symbols, whatever the organism studied; row order is not kept.

Column: mmc2.xlsx-Table_S1-Table_S1_Differentially_expressed_genes_in_human_amnion_fibroblasts_from_TL_group_compared_with_TNL_group
Genes (2444): ERP27, MFHAS1, ZNF778, DDX60L, KIF21B, IL16, THSD7A, FCAR, CNN3, TNFAIP8, LYPD6B, POLD3, CCN2, ITGAD, MAGI3, DGAT2, PABPC4L, NBPF8, CYP4V2, DAP, RBM19, SEC14L2, IRS1, FAP, CRPPA, GPR141, DHFR2, MRGPRE, SETBP1, QTGAL, RAB11FIP4, TRMT1, CTHRC1, ANKRD12, TICAM1, RAB8B, MCHR1, KCTD12, SH3BP5, SMURF1, DNAJB4, IRX3, REEP1, IL1A, B4GALT5, ZNF710, BTN2A2, ADCK1, SAMD4B, ARHGAP15, HSPA6, PRKCH, TAP2, CARD9, TBC1D30, FAM209B, CHST15, NCS1, HCAR2, CENPF, LZTS1, HSPB1, ATP10A, ARMCX2, ZNF675, SGPP2, ZFHX4, NAA40, NSUN4, ADGRG3, GALNT18, NOS1AP, DYSF, IL2RG, WNT2, ZBTB8A, GPC4, MFSD2A, FPR2, ADAMTS2, HMOX1, CIB2, CDKL3, GPD2, C1QTNF3, S1PR2, TGFBR2, NOB1, SPATC1, GPCPD1, EIF1AY, TYRP1, RAB40B, STAT3, PRADC1, PHLDA2, ZNF202, HSD17B6, NAT10, NECAP1, ADAMTS1, GLIPR1, ZBED1, EPHB6, EMG1, FAIM2, TRAF3IP3, CCDC86, DUSP6, PRSS22, LIME1, PSMA6, CLSTN3, NFIX, ABCC1, BNC2, VNN1, PFN4, PPP2R5B, KIF26B, SRGAP2C, C9orf72, SEMA4A, UBE2O, CIPC, ADGRD1, RRP1, PLIN4, EBF4, SCARF2, MMP1, PHGDH, CD177, PLAC9, HAL, IL6, GLT1D1, LIMS2, COL11A1, LRP3, PTPN1, ARC, LRRC61, IFITM2, LRRC8C, MASP1, KISS1R, ZNF155, PISD, METRNL, MYL3, SBSPON, TPD52L1, MUC13, FBXL7, BEX4, ZHX3, WIPF3, STARD4, IGF2BP2, NR2F1, ELOVL2, LSMEM1, LRRC75B, PTMS, TEK, BDKRB2, FTH1, STARD13, ARMC2, GDPD2, SRGN, APBB2, TRIM56, PLSCR2, CEP78, S100P, ARHGAP31, NOC3L, GJB6, KIF20B, FHOD3, LGALS7, FOSB, EML1, NIPAL3, CRYBG1, DHRS13, RND1, MCEMP1, TNFSF8, VSTM2L, TFPI2, ERMN, CLDN14, GPR132, SLC4A3, RRS1, ETS1, SNAP47, PALLD, CD248, RIMS2, YBX3, SLC25A25, IL27RA, KCNJ15, PXMP4, PTPRZ1, EPGN, SCAMP5, ARHGEF25, FHDC1, NDST2, SLC11A2, BDKRB1, FER1L5, RALGDS, TTF2, HAUS1, GNPNAT1, SOSTDC1, SIRPA, LCP2, CYP1A2, AMPD3, TOP6BL, CCDC177, PIGZ, LIX1, PROK2, PRIMA1, LRCH1, DNAJB1, KRT33B, PTGDS, MAMLD1, NCR1, DKK1, TCN1, UROS, PYGO1, COL8A2, TRIM38, LMTK1, ACP3, ZNF200, SPTBN2, LRRC37A2, BMPR1A, MAP3K5, MNMIP1, RHBDF2, GSTO1, UNC5B, C17orf58, SAMSN1, UTRN, PIK3R5, EEPD1, GPR153, SMOC2, TMEM119, MKNK2, TSPAN4, CHSY3, CMKLR1, LRIG1, ROGDI, CPNE7, GREB1, EYA3, LURAP1L, NAGS, AOAH, LDB2, KLHL5, CRTC2, AGFG2, SYDE2, CCL24, MAT2A, ZNF749, ACTR3, RPGR, CALHM5, SLC2A1, AGL, RARB, TRAM1L1, ETV4, ST3GAL1, ACOT2, ARHGEF26, ISOC2, HIVEP3, GLI2, TMEM237, MT1E, HBA2, GK, SPRED3, EREG, TMEM190, SH3GL3, HOXC4, PRR16, KCNK7, GIP, NADK, VASH1, SLCO4A1, MAP3K7CL, AGO2, HES1, NIBAN2, RTN2, PALM2AKAP2, CRABP1, TNFRSF1B, HMGA1, MET, C3, TTPAL, PAG1, NKX3-1, ZNF230, ASPN, NRG1, GALNT5, NRN1, ATF3, ACVR2A, PLK5, VASP, ETS2, FAM229B, ISG20, TNNT2, PPIC, CSF2RB, MTCL1, TBX21, ABCA1, PRICKLE3, SLC2A6, SH3PXD2B, S100B, EBLN2, AOC2, HYOU1, ENOX1, TMEM200A, SARDH, CACNB2, RRAGD, ALKAL2, SELENON, MVB12A, URB1, TOMM34, EGLN1, TATDN2, PBX1, KLK1, HOXC8, EHD2, FZD2, RBP1, IFIT1, OLFML3, CACNB1, BARX1, CDPF1, LPAR2, SYNE1, HAS1, GRIP2, ADPRHL1, DKK2, CRYBB1, TSC22D1, ACVR1B, SPACA9, PID1, TNFRSF10D, CCDC71L, GALNT10, GK5, PRICKLE2, CHMP4C, KCNQ5, ZNF112, ITGB7, CEBPZ, GLT8D2, PNPLA1, CYP21A2, NOS3, ALOX5AP, JAK3, H1-0, PDK1, COG4, CCDC110, VMAC, RFWD3, BMAL2, IL20RB, PRKAG2, SESN3, GPR34, ENAH, RASA3, SMKR1, HK2, PGM2, GALNT9, ALCAM, SLC2A4, SEMA4B, KCNE1, GLRX, CLBA1, BTG2, AGBL3, QTRT2, FEZ1, OGN, SELENOP, IDO1, GIPC2, SATB2, LRRC38, LASP1, IFT81, CNKSR3, ANPEP, AXIN1, PHF20, TCF7L1, RUNX1T1, PLEKHM3, NOP16, VSTM4, GAS7, GPM6B, URB2, FAM149A, NBEAL2, SRSF12, FRS2, MRTO4, ATG7, LTV1, CDK11A, LRRC70, IDH1, TANK, FLVCR2, CDC20, TRO, ADAR, CXCR3, KCNE5, APOO, CCK, CSF1R, HILPDA, TMT1A, TMCC2, MAGEH1, MAP4K4, SIRPB2, ELOVL7, ADAMTS4, DAAM2, TWNK, CNTN1, ATP1B1, MREG, SDC4, GSTM2, EIF3CL, RALGPS2, NUDT18, SERPINB4, TXNRD3, MAGED4B, VCL, LTBP3, LAMA4, SLC43A3, SOD3, TMBIM1, GYG2, OLIG1, FAM133A, NEB, TAP1, LRRC8A, OSMR, ORM1, COL6A2, LCA5, CHEK2, ZSWIM5, TCAF2, PMAIP1, ORMDL3, PARPBP, PPARG, BOP1, PLEKHB1, SLC9A9, IRAK1BP1, CD44, ZBTB39, HLA-G, CDK14, ANKRD65, COL3A1, ST3GAL5, RARRES2, DIO3, LMO3, TNFRSF21, PPP3CC, MYC, RILPL2, EIF1B, PTPA, RUBCNL, GLUL, FBXO31, PNKD, SDF2L1, ACTA2, C2CD4B, PIK3CG, HIP1R, MIMS1, MEDAG, PLPP7, ZNF440, RNF112, TMEM132A, YY1AP1, AEN, LAPTM4B, SLIT2, ARV1, WSCD2, CDK5, BPNT1, GLIS2, MMP11, COL14A1, ZNF703, CLDN23, TNFRSF4, A4GALT, MAGED1, COXFA4L3, PIK3CD, USP28, HFM1, HIVEP2, RNF126, CIMIP6, TRAF1, ZSCAN31, PRDM8, B4GALT1, CSF2, XXYLT1, LRRC17, MAN1A1, DENND3, NFIA, PREP, CYP27B1, SCRN3, MLKL, AKR7A3, SHROOM2, FHL2, IVNS1ABP, ZFP82, SLC41A1, RAB13, DAPP1, RCCD1, INSYN2B, BEND7, PIK3R2, ARHGDIG, MBNL3, FBLN7, GSTO2, F11R, NCALD, PLAGL1, PCDHGA12, ADISSP, LYRM4, LETM1, PRDM11, PLIN5, PLEKHG4B, PCLO, TMEM117, ESPNL, RAB23, GCNT1, SLC26A2, GARNL3, WDR4, ZBTB26, ARAP2, CHN2, B3GNT4, CD163L1, LILRA5, JDP2, TBC1D19, KANK4, CPLX1, AURKA, SMO, MAP2, CARD14, CYP2E1, PPP1R18, SMOX, CYRIB, HSPA1A, CPED1, NME5, MTHFR, FCGBP, IFT25, TNS1, BOC, MORC4, SGPP1, HEATR1, ADAMTS19, TMEM129, MVB12B, DEPTOR, PDCD1, HDDC3, TMEM9, BIVM, SDCBP, PRLR, ATP8B3, LYPD1, OLIG2, LOC112694756, AMIGO2, ZUP1, TTC8, IRF7, C5AR2, OLFML2A, RCBTB2, ETV1, ISYNA1, MAK, FAM89A, ARHGEF16, WNT3, DUSP9, ACSL4, PTS, SOCS2, ADSS2, GSTM4, CPT1C, DUSP10, JAKMIP2, LMNB2, SLC25A10, HCK, ST18, SERPINI1, MTURN, CSNK1E, AKAP5, IRAK3, PRMT1, SLC35E1, RHOBTB1, NYNRIN, BAMBI, CCDC8, PTX3, MYBPC3, AP1S2, DDR1, CAPN2, HSPA2, EHD3, DENND4B, TXLNG, GLIS1, TCF21, CPEB3, PNMA8B, ZNF229, C1QTNF2, JADE2, TFR2, STAP2, TREML4, RMDN2, ITGAX, PCDHAC2, ARHGAP26, SLC39A14, TTC22, TRPM6, FGD1, VEGFA, C6orf120, MAPK4, IL18RAP, LYAR, PNO1, ADGRL1, PCDH18, GPAT4, PDZK1IP1, UTP20, HS3ST3B1, MAGED2, KDM5C, KIAA1614, ITPKC, IRAG1, IGF1, GFPT2, FKBP5, ZNF253, TICAM2, ZDHHC24, TMEM38B, TMEM140, NET1, TRABD2B, AGAP2, NEXN, CXCR2, SMAP2, MEI1, PDXP, SLC25A20, CYYR1, PLAGL2, NOTCH2NLA, ZNF845, FFAR3, POLR1H, ABHD8, RCVRN, S1PR3, HOXD4, DTX3, EML2, PADI4, CYTIP, CDC37L1, TIRAP, RAMP1, ZFTA, MAP1B, ST14, USP9Y, COL1A1, BID, TBC1D24, PSMD5, KIF13B, CCDC112, MISO1, LRFN5, CATIP, TLR2, RARRES1, SERPINB8, LRIG3, C11orf96, SOX7, NEDD4L, TGFB2, ELMO1, CISH, KATNAL1, CILP2, RYR1, CTF1, CDC14A, TPPP3, CYB5R2, PTPN7, ACKR3, RAD51D, PPBP, TET3, KLHL29, POU2F2, XPO6, PRKCD, RPS4Y1, ATG2A, SLC7A2, PGS1, ZDHHC9, TNFRSF10B, GATC, ITPKA, NIPA1, KIRREL2, TLE3, ZPR1, TUFT1, ZFPM2, RAC2, ZNF449, CYTH3, TYRO3, LNX1, SPTB, FMNL1, ALDH16A1, KIF18A, MUC3A, NPIPA3, SYTL3, TMEM45B, LYPD5, CHADL, SENP1, PADI2, PLK3, CFLAR, GREM2, KBTBD3, DES, KNDC1, ISLR, ARHGAP33, AJUBA, ZNF383, FILIP1, DNALI1, DDX51, CBLB, MRAP2, MLLT6, ZNF362, SHB, TRIM47, ZNF365, NAALADL1, TENT5C, NIPAL1, DAXX, MARVELD1, MYO16, TYW1B, AGFG1, TMEM265, LRRC34, CRYBG3, PTPN2, IFT27, RGS12, ZNF101, DOCK6, NAT2, ZNF552, MXD4, CCL26, ARHGAP20, TENT5A, PRKCG, CEACAM19, SLC39A4, ABCA5, ZDHHC11, SYTL4, IPO4, EEF2K, CCDC93, LINS1, LIMA1, SLAMF1, CCL3, COL5A1, LRRC49, IL1B, TMEM240, PIM3, IGFL2, GPR84, MAP3K12, NLRP6, RESF1, BIK, ZFY, COL6A1, INSYN1, QTMAN, UXS1, FAM124A, MAMSTR, PHACTR2, HOXB7, TST, NXPE3, SELL, AFG2B, TAPBP, RNF24, CLDN1, MRGPRF, CDK2AP1, CALD1, ACHE, OCLN, NDRG1, FOSL2, CHMP4B, ATP7B, ARHGEF17, PODN, MICALL1, PTPRJ, CYSLTR2, TNFRSF9, LDLRAP1, ZMAT5, NIPSNAP3B, TSKS, R3HDM4, EDN2, CDCA7L, DMKN, PDZRN4, TOR4A, A2M, TMEM131L, SERPINB1, ZNF521, NME4, HRH1, ARNT2, CHI3L1, GRIK2, AXIN2, CFAP300, THEM6, HOXB3, SERPINB2, TNFAIP3, CKB, CEBPD, WTAP, RHOH, MAML1, PLEK, NHERF2, KCNJ12, KCTD11, CFAP45, CHD7, DMPK, AFF1, WDR45B, SRL, MGAM2, PUM3, FGFR2, CUEDC1, GJB5, RPP25, SLC9B2, DOK6, FRMD3, LRRC8D, CLUH, OCA2, TAF5, STAT5A, JAK1, LMOD3, TSPAN9, GPR42, ADARB2, RPF2, JADE1, SLC19A3, GLS, FMNL2, PRKG1, MEFV, MXD1, DNER, TRIL, ADGRE3, PAICS, MFAP2, MTSS2, COL13A1, ZHX2, PTGES, MEST, ELL, MFSD11, NIFK, VANGL1, NSMAF, ARSB, MSANTD3, NOTCH1, RRP9, NFASC, MT3, F2R, PLA2R1, FRMD4B, AFAP1, PHF24, PCDH12, S100A8, PRSS53, RASSF5, SCARA3, PPME1, RECK, SACK1D, MYH10, NTM, PTK2B, TAF4B, DDIT4, RNF180, BTG3, KANK2, RNF223, NLGN4Y, LTBP2, RAB38, CNKSR1, HIPK1, PNMA8A, PLEKHG3, USP27X, PI3, WDR48, GDF6, NUP155, SLC49A3, NACC1, ANKRD13B, ZNF555, MAOA, CBLN4, NINJ2, S100A9, SPRN, ZNF274, MUC1, EIF5B, HECW2, SVEP1, SAMD5, CMTM8, BMPR2, MARS2, MT1M, LUM, KIF7, KRT10, RPGRIP1L, STRIP2, SESTD1, LRG1, FCGRT, NR4A3, PNMA2, BEX3, SPECC1, IRAK2, SLC22A17, LRRN2, SLPI, STXBP5L, IL4R, UTP25, CXCL14, SFT2D3, USP32, EFNA1, CXCL1, MDN1, PYCARD, EID1, EMID1, TAGAP, TBK1, C4BPA, EHHADH, SNX21, CCDC136, HCAR3, CLDN19, RFTN2, SYNC, CYP2W1, FBXO32, TANC2, GPR146, SLC39A13, CYLD, SEMA4D, VTN, SOX18, PDE8A, SLAMF8, GAPT, LYPD6, SIK3, MTSS1, P2RX6, HPSE, N4BP1, STC1, PFKFB4, CREB5, ZNF701, LOXHD1, IL11RA, ING4, BTNL8, TRAF2, CATSPERT, GNG4, FBXO2, FAXDC2, MPP2, CREB3L2, DENND2D, CPA4, FHL1, BIN1, NFKBIE, PREX1, SUSD3, PSIP1, STEAP4, NBN, PTPDC1, ARSL, FAM219A, PTGIS, SNCAIP, CAMK1G, OLAH, AKAP6, KIFC3, HTRA1, GLI3, NOLC1, CDC42BPG, TENM2, NAA25, BACH2, C6orf132, ZNF215, ADAMTS15, WDR44, VIT, DUSP16, CTDSPL, AK3, CLEC4D, MMACHC, KCND2, MXRA8, DIRAS2, CDK5RAP2, EDN1, PDLIM3, SPEGNB, SLC35G2, CTDP1, SEMA3D, IL6R, CDH2, MYRF, RP1, SEH1L, TMEM215, GEMIN4, ACKR1, AFG2A, CDK16, LDLRAD4, MYO1B, G0S2, KCNJ2, EFNA3, PCDH7, EFNB1, RGL4, HSPB2, SYNGR3, FIBIN, CXCR1, DIPK1A, ACOX2, ATP6V0D2, USP46, CAMK2G, STRA6, SLC1A4, SSH1, UTY, ANGPTL6, MIEF1, ZSWIM4, CADM3, GAS1, TTLL11, ZNF582, IGSF6, ROBO2, FAAH, PRKD1, RPRM, TNFSF15, ZNF296, GGN, CLIP1, KLF17, CKAP2, ZNF358, PSEN1, KCNIP4, TLR4, ADGRA2, FLRT2, PTPRR, FAS, PDE4C, FAM209A, NFKB2, PPP1R11, PLEKHG5, LOXL4, HMGA2, MSMO1, DNM1, FAM86B1, SLC41A2, PNP, SLC27A1, MAP3K20, NBPF1, SIGIRR, OSBP2, ZNF704, ABCA12, GAREM1, INHBA, DLGAP3, CYB5D2, SLAMF9, GNAO1, H1-2, FPR1, NUP58, SLC22A23, CLEC2B, PLPP4, MARCKS, DEPP1, CA8, F2RL1, GRAMD1A, NDN, LOXL1, EGFR, TMPRSS6, PCDH8, TSFM, FBL, LONP1, NIBAN1, RDH10, DENND5B, RHCG, SNX30, MMP10, C1QTNF6, ZNF526, TM4SF1, PDLIM1, SLC22A3, AMMECR1, GUCY1B1, SLC30A4, EFCAB11, GPR37L1, TMEM263, F7, BCL6, SYN3, GUCY1A2, STAT5B, PRG2, LIF, TRAF3, CLEC4E, FGR, ABL1, JARID2, NREP, CHRNA3, RNF125, ADAM17, MEX3B, POGK, UPP1, ASNSD1, DDX41, UBD, CYP4B1, KIF23, TRAF4, HOXB5, ZNF790, ECE1, ACTG2, CCRL2, WNT9A, OBI1, PYCR1, TRMT9B, LATS2, ANKRD33, WNT6, PPARGC1B, ANKLE2, DUSP8, SHQ1, CBR1, TBC1D4, PLXNC1, SLC43A1, SSC4D, MT1B, SMS, PTPN13, CHPF2, C21orf58, ZBED8L, ZFHX3, CXorf65, QPRT, GABRE, RHOBTB2, ARID3B, HSPB7, AGPAT5, DHODH, DCAF4L1, KDM3A, SBNO2, FAM153A, RSPO2, IQGAP2, PODNL1, PHLDB3, DDX55, PRMT9, ST6GAL2, SMYD3, PPFIA4, CCN4, AQP1, BCL3, SYBU, CLP1, CRKL, SUSD6, PLPPR4, KIAA0319, VGF, ENPP5, SOD2, ALAS1, ACSL1, TMEM121, ZNF256, C8A, TRAF3IP2, MCTP1, TNRC18, GPAA1, PLCD4, OTUD3, BEND5, ZNF470, SPDL1, PDLIM2, FHIP1A, JMJD4, ZNG1E, PTMA, ZMAT3, ITPRIP, ACTN2, RASSF6, ZNFX1, TENM3, TNFRSF19, SPESP1, TTYH3, FAM110A, TDP2, KLHL17, SMCO2, TLR10, NRIP3, NFKBIZ, MXRA5, JAZF1, GYS1, XPO5, STAT4, IKZF4, QSOX2, RGS16, TAF1B, AFF2, KAT6B, MORC3, UBA6, VNN2, TNF, AMOTL2, ACE, HDAC4, BCL2A1, PBX3, TMEM268, SH3RF3, PCP2, CXCL5, FXYD1, TMEM160, PDE7B, POLR1B, DGKH, ZNF433, DTYMK, ACSS1, LHFPL2, ADAMTS12, ITPR1, SRGAP2B, KDM6B, GULP1, DOK1, ASMTL, PRR11, TRIP10, SPEG, CCDC3, HSPA1B, PVR, SIGLEC14, ZC3H12A, EFHD2, ANK1, PNMA6A, ZNF547, SLC23A2, NEBL, CXCL3, CSF2RA, CD82, CLCNKB, ZNF595, OTUD4, CD300E, LY6K, CES3, PPM1L, S100A13, TTK, ZBTB7C, GLTP, PDGFRL, KLHL25, CEMIP2, SP140, STAT1, GPC3, DCN, MYOCD, CHRD, SURF6, TREML2, DNAJB5, NME8, BEST1, STON2, CHRNA6, RAPGEF3, FAM50B, CRYGD, FAM53A, KANK1, COL4A1, GPR160, HPN, ADGRG1, WHR1, CMTM2, KCNIP3, INTS13, PSD4, AKAP12, SH2D3C, PRKDC, SYT12, SLC2A3, PTPN21, SOX5, HIPK4, SLC7A4, TGM3, BMPER, ARL4A, ARG2, CD36, FNIP2, PHACTR1, HIBCH, STXBP6, ANGPT1, FAM177B, LRRC45, C10orf90, NDNF, SLFNL1, NINJ1, CNN2, GDF5, EBF1, LONRF1, ATP1A1, CSF3, LPAR3, KLHL22, CFAP58, DEMA1, BMP2, DDX21, FAM161A, SLCO5A1, GNG2, MIF4GD, ZBED3, TBX20, SLC6A6, MASTL, GPATCH4, TLR9, NEU3, MATN2, SCARF1, GLP2R, SERPINA1, PNMT, TMEM219, NAP1L3, LTB4R, MT1A, GDPD5, CD53, HOXB8, CYB5R5, GPR68, DSEL, SYNM, ZNF608, SMIM14, MPDZ, SFRP2, ORAI1, SNRPA1, LETM2, FMNL3, B3GALNT1, ERG, ZNF250, STMN1, CERS6, ALDH3B1, LPCAT1, GSAP, SLC5A6, CDC42SE1, PPT2, VMP1, ARRDC2, ASTL, ELN, GABRQ, MOCOS, CALHM2, MAP1A, TSC22D2, CDKN1C, SMIM1, TMUB1, SHISA4, SEPTIN11, C14orf180, TRIM25, SYDE1, STX6, CBR3, SAA4, ZFP36L2, IL1RN, SEZ6, SYN1, TEAD4, DOK4, SLC28A3, SH2D3A, MTFP1, PSME2, SPATA6L, FOXF1, TEX26, ADORA2A, BTBD3, TMEM51, SUOX, CNTNAP1, IL18R1, IL13RA2, TSHZ2, STK10, GAL3ST4, TRPV2, OGFR, PRR7, CSF1, CAB39, SYNPO2, LBX2, CC2D2A, PRR5L, ARHGAP39, KCNAB1, GAL3ST2, AKT3, ZNF649, SSC5D, HELZ2, HS3ST2, GALNT15, CD55, DHX34, FECH, NGFR, TMEM98, LYPD3, PDLIM5, UBALD2, CYB561A3, SQOR, DDX3Y, PIM2, JUN, FSCN1, EFNA5, LDLRAD2, AGTPBP1, STK4, PTGS2, RELB, ARMCX4, HINT2, TMEM71, CHST11, ZNF562, CCND2, ACP6, SALL2, PNRC1, ID3, NR4A1, DENND5A, SERPINA3, NOD2, ZNF195, ITGBL1, KIAA1217, NICOL1, PSTPIP2, LSAMP, SHANK1, ISM1, ZNF267, IFNGR1, IGDCC4, MICU3, B4GALT6, FBXO6, FAM117A, ABCC5, ZFX, PAMR1, DCAF4, SELENBP1, TRPS1, WBP2, ACVRL1, ABLIM3, KCTD16, ALPL, NACAD, MTMR7, PARP8, TIFA, VAMP1, LMF1, DLX3, LYNX1, SLC43A2, FLOT2, DCXR, SP6, FAM110C, ROCK2, CLCN4, ZNF563, CCDC142, ZNF624, ARRB2, ZNF791, CFD, MRAS, ACVR1C, PYROXD2, HELB, EFNB3, RPP38, CMBL, PLIN2, C10orf88, PTK7, EXOSC5, PLEK2, PLSCR1, LRRN4CL, SLC12A6, CCDC106, SLC66A3, DIS3L, LAMA3, KLHDC8A, CABLES1, SCN2B, ENTREP1, CRAT, SYT1, METTL1, ESM1, ABHD15, FREM1, PARD3B, LACTB, CBARP, FKBP7, CAVIN4, LAMC3, CARD16, ETNK2, ZNG1A, FGFR3, ASXL3, SKA3, ZNF423, LIPN, SH3D19, TKTL1, OSM, N4BP3, CHI3L2, TAF9B, DLGAP1, UTS2, TNIP3, MT1F, GSDMA, IFNGR2, BTN2A1, NUAK1, SLC1A5, ACACB, RELA, TLR3, ALG1, BRD4, NBPF26, ACAT2, NFE2, TMEM154, TRIM36, EPHB1, GPR4, TP53BP2, BMP4, WDR53, ST20-MTHFS, NTN4, HSPA12B, BNC1, PITX1, GASK1B, NECAB3, PHF19, LCP1, MMP2, C1QL1, GPATCH2L, MSRB3, ZC3H12C, PELI2, TAB3, SEPTIN9, PEG3, ARHGAP23, GABRB3, MAST4, GBGT1, PPIF, ADGRB2, EXTL1, SCML2, MCUB, A1BG, HSPB6, ATP8B4, FNDC1, HHIPL1, PIK3IP1, PLAUR, FZD1, DUOX2, ADGRE2, C20orf204, ADM, ALPP, ATP2C2, POR, CREB3L1, PCYOX1, HRCT1, KRT34, PPARD, KLHL36, RIPOR2, IFIH1, MT1G, FBLN1, COL4A2, LILRB3, CXADR, SRRM3, RBMXL1, WNT2B, BIRC3, CDH13, CPVL, GSK3B, CASP4, MYBBP1A, AREG, NR1D2, ZWINT, ITGA4, PLAT, PATL1, FASTKD4, ARMH4, GNAI1, SLC22A4, INSIG2, IL36G, PDZD2, BBC3, OLR1, MPZL3, ATP2B1, ZNF574, LSS, PCDHB6, TP63, FCGR3B, TOMM40, CYSTM1, LDB1, TMEM229B, NAMPT, ZNRD2, L3HYPDH, NR4A2, PPP4R2, DMD, FADS2, NOC2L, HPRT1, P3H4, AQP9, ARHGEF2, DLC1, PPP4R4, BZW1, TMEM63B, DOT1L, ARHGAP42, TCEAL8, SEMA4G, ACSL5, ABI1, DTX1, GUCY1A1, PHTF2, SCNN1A, BCR, ZNF512B, WNT5A, CYB5R4, NOX4, MOB3C, MMP16, ISLR2, LAMA5, HFE, H3-3B, PTCH1, KLHL8, C13orf46, FBXO46, PHTF1, GAMT, ERCC2, BACE1, OPRL1, UTP4, ARRDC1, NAAA, GOLIM4, CALCA, MMP17, UPB1, RCAN2, NAT14, NHERF1, DISP1, CANT1, ZNF786, PRICKLE1, B3GNT9, CXCR4, IKZF3, FRZB, CCN1, SLC9A8, C12orf75, ZNF564, PKP2, EFL1, TBC1D8B, TNIP2, MUC20, DOK3, STARD10, FAM78B, AAMDC, IQSEC2, C1QL2, PRRC2C, SKIC2, BYSL, FAM174B, IGSF8, ECM2, PKDCC, RCAN1, ZNF222, PRR5, NHSL1, NAV1, ZEB1, LILRA2, FAM171A2, TNFAIP6, TUBA1A, ELAVL4, DHX37, JMY, APC, ADAM8, BCAM, VPS37C, CCL5, CER1, IFNAR2, SMPDL3A, DUOXA2, PRSS12, NFKBIB, SMG7, STK35, ST3GAL6, PSME3, MTF1, PTPN12, ARMCX1, DTX4, CDH7, AATF, HSPB8, GRPEL1, GDNF, TLCD1, SAA2, GCKR, SLC39A8, HDGF, NCCRP1, ZNF846, EVA1B, LMCD1, RNF19B, HIP1, TNFAIP2, CYSLTR1, KLHL4, MAN1C1, DUSP7, CPT2, DDX27, MLPH, BATF, ANGPTL4, LRRC15, ANKRD33B, HIC1, ITGA5, PLCD3, PIEZO2, SIX5, NFATC2, CSGALNACT1, GPR65, VAMP5, IPO5, PHLDB1, CALM2, TTC7A, CENPU, EMX2, SAP25, BLVRA, DPP10, PTPRN2, PM20D2, ODC1, LDHAL6B, MAP3K11, ACSM3, MAP4K3, HPCAL1, IL23A, KLHDC7B, SPRYD7, NGLY1, NICN1, OR7C1, MARCHF3, SLC16A6, PPAN, MYL6B, RAP1GAP, TNFSF10, DMXL2, DDIT3, TNK1, PPP1R3C, PSAPL1, TGM1, NFKB1, SH2D4B, CAND2, IL33R, MYO18B, CLIC4, CADM4, ADA2, GALM, CX3CL1, SLC7A5, KCNH2, PWWP3A, ACSM5, SGMS1, SDC2, SLC22A2, OSBPL7, RUSC2, COL6A6, HNRNPC, NHEJ1, PRR29, NCAPG2, MT2A, PTPRD, COL26A1, PRKACB, CAVIN3, LILRB4, STRADB, SNX10, ZBTB47, C14orf93, GTPBP1, ESPL1, ARHGAP27, PLPP1, MTMR10, SLC30A2, SLC25A23, OSGIN2, SLC16A9, BRSK1, FFAR2, PHC2, SIGLEC5, SHANK3, TRMT6, AFAP1L1, SMARCD3, XCL1, STAB1, CHST12, APCDD1, EPHA4, DHRSX, SAP30BP, CC2D1A, PRODH, PDGFD, COPZ2, PITX2, ZNF473, AK2, ARRDC3, S100A3, PACSIN2, SLCO2A1, ASB13, ZNF668, GLIS3, CSNK1D, ANKS1A, ZBTB37, TTLL5, C1QTNF1, NRP1, TMEM220, CDCP1, SH3RF1, PCNT, CEP41, NFKBIA, WDR75, SYCP2, ADAMTS6, HOXC5, HOXB2, LAMB3, GABRB2, GSTM5, BAG2, EXOSC2, KDM5D, UBXN2B, NOP56, SERPINE1, CD52, PKN3, EPAS1, ZBTB17, CDYL, DYNC2I2, SLC24A2, SMAD9, ERO1A, ZC4H2, SIMC1, PDCD11, SPATC1L, NRCAM, SLC2A10, AFF3, GGT5, IL32, STXBP4, CIT, AP5S1, MYL9, PDE4B, PABPC1L, ELF3, WNT5B, SLC12A8, KCNG1, SLC1A3, TREM1, TMEM14A, TMEM200B, SLC25A28, SH2B2, VASH2, CD48, HSH2D, C1QTNF7, FRY, SRR, CORIN, EIF4E3, P2RY2, DRAM1, KDELR3, CSTB, CCDC89, TNFSF14, NT5DC2, NCR3LG1, ITGB8, KCNB2, TNS4, PLCB4, BCL7A, SULT1C2, NLRC4, MDK, FERMT1, PCNX1, ERAP2, CCDC85A, FNDC10, GCNT4, PAK1IP1, PUS7, AMN, RNF4, IGSF21, CAPN15, MMP9, S100A12, CXCL8, DIAPH1, RAPGEF1, DIRAS1, FAM234B, PTRH2, DOCK4, GPX8, ALOX15B, TNFSF4, COL8A1, BHLHE40, TPM2, ARFGEF3, CHMP1B, MIX23, KDR, TCF4, G3BP1, LMNB1, DCBLD2, EGFL6, CYP1B1, UBE2E3, DAB2IP, RFLNB, GJA1, PNMA3, FERMT2, ICAM1, C16orf89, ALOXE3, ROBO1, HBG2, NAF1, ACO1, EMD, SMTNL2, SLC12A7, PDK2, PIK3AP1, ABCF1, SIRPB1, EAF1, SLITRK4, HENMT1, AK4, MEF2C, PEX6, SMG1, SULT1E1, PHYHD1, RGS4, MAD2L2, TSPAN32, PPCDC, PCK2, RGS11, PYGM, MT1X, PROK1, ZNF227, DPH2, RIPK2, MRPL32, BTNL3, CMKLR2, GEM, ELMO3, CCL20, NLRP3, CNPY4, CCNJ, SHANK2, PTGIR, LMOD1, SIRT7, COL15A1, IFI27, TRIP6, SLC11A1, TNIP1, LINGO2, TAB2, KCNK6, SRPK1, GCH1, PANX1, RAVER2, ADAMTS5, LOC122539214, MTHFD2, SLC25A37, WFDC1, ADAMTS10, SIGLEC16, MOSPD1, KIZ, ADGRE1, PIWIL4, LSP1, MAP1LC3C, WWOX, ALDH2, MSX2, ANGPTL7, NOPCHAP1, CEACAM3, CYP4F12, DPYSL4, CNN1, DZIP1L, PPP1R14C, TBC1D3F, HMGCS1, RTL1, PXMP2, P2RY6, L1CAM, SAT1, SCX, EEF1AKMT3, C3orf80, RBM28, ICAM4, TBCEL, PDIA2, TSPAN15, SLC38A2, NABP1, HAND2, B4GAT1, NOP14, MSI2, EPHX1, HIVEP1, MLXIP, MAMDC4, CSRP2, IL3RA, SLC17A5, CD69, CPD, SMAD6, CDH23, RNF144B, MAP2K1, PALM, TSR1, CA12, ZNF224, CCDC92, LPAR4, ZNF618, ZNF627, ADAMDEC1, LCAT, CLIP3

Column: mmc2.xlsx-Table_S3-Table_S3_Overlapping_upregulated_transcripts_identified_by_integrated_RNA-seq_and_acRIP-seq_analyses_in_TL_human_amnion_fibroblast
Genes (554): HIPK1, SHANK3, TLE3, WNT5A, PTGIR, CFLAR, FGR, ALOX15B, STARD10, CEBPD, UBE2O, EDN2, SLCO4A1, LIF, PNKD, ITPKC, INSIG2, IL4R, OTUD3, CHI3L2, ANKRD12, BMP2, SDCBP, PIK3AP1, HAS1, DOCK4, EIF1B, PID1, SLC2A6, PVR, ACSL1, RBM19, LMNB1, PPP4R2, GK5, DAXX, MCHR1, PLAUR, CARD16, HDGF, TAGAP, GALNT15, PLEK, ITGB8, SOD2, RASSF5, SERPINB8, ALAS1, STARD13, TGM3, GPR65, CYLD, LCP2, SIGLEC14, YBX3, USP32, PDE8A, RASA3, FAS, IL1RN, SLC26A2, MUC3A, ALPL, FPR1, NIFK, TNFSF8, CYTIP, SAA2, MARCKS, EDN1, PLXNC1, BDKRB2, SLC7A5, CCN4, MAK, COXFA4L3, ACSL5, SH3RF3, MIMS1, IRAK3, HS3ST3B1, CHD7, L1CAM, NCCRP1, HEATR1, KLHDC7B, BTG3, FCAR, SIRPA, CYB5R2, ROBO1, HIVEP1, SLAMF8, UTP25, EGLN1, PIK3IP1, LAMA5, WDR45B, MAP3K20, SUSD6, PTPN7, ETS2, PTPN12, NIBAN1, NOD2, RPGR, YY1AP1, PPP1R18, TMEM71, DMKN, BCL2A1, CYB5R4, HDAC4, KCNJ2, STK4, ATG7, BCL6, RNF144B, EFNA5, PABPC1L, ECE1, SEMA4D, EYA3, CEMIP2, PTGES, BMAL2, CDCP1, S100P, SERPINA1, PPP1R14C, SLC9B2, PRKDC, DPYSL4, SGPP2, NDRG1, SBNO2, MDN1, CD44, PTMA, CHST15, IL6, ITPRIP, IGSF8, POR, CLIP1, RIPOR2, BDKRB1, TNFRSF10B, TIFA, C6orf132, TNIP2, ABCF1, PLIN2, SAMSN1, ZNF267, DRAM1, CDYL, CSNK1E, CCRL2, TICAM1, PSMD5, SLC11A1, ISG20, NDNF, ZNG1E, ZDHHC9, DGAT2, CD55, TAB3, STRIP2, CHMP4B, BCL7A, DGKH, URB2, SMOX, CLSTN3, ARHGAP26, RILPL2, EAF1, NADK, IL6R, PIM2, URB1, SLC22A4, PIK3R5, JAK3, CD82, PGS1, TNFAIP3, PANX1, FKBP5, HK2, ABL1, EFHD2, CCDC93, ARHGAP27, NBN, PSEN1, LRCH1, PDLIM1, MAP4K4, LETM1, SERPINB1, CREB5, NOP56, TANC2, A4GALT, TFPI2, MAT2A, VAMP1, GPD2, ATP2B1, HRH1, ADM, BIRC3, SESTD1, TRIM25, SIK3, SLC6A6, PDE4B, DDIT4, PPP2R5B, SLC25A28, HPCAL1, FMNL2, CD36, RHBDF2, FAM234B, PLK5, EMD, IL3RA, SH3PXD2B, GYS1, TNS4, UTP20, TNFRSF10D, MTF1, VNN2, AATF, HIP1, VPS37C, ZNF250, VGF, IL2RG, TEAD4, GNPNAT1, SLC43A2, WNT2, PHLDA2, EFNB1, NFKBIA, CENPU, AGFG1, RELB, PADI4, SDC4, S1PR3, LACTB, UBA6, CCDC71L, CD300E, CCL3, TNF, AKT3, STAT3, KANK1, TSPAN9, QTMAN, AK2, DUSP16, TNFSF15, ARHGAP15, TREM1, RRAGD, ST3GAL1, F11R, MAST4, ARRB2, CHST11, UPP1, SLC41A2, RNF19B, GRAMD1A, AFF2, BCL3, MAOA, GTPBP1, NABP1, RAC2, TRAF3, TMEM132A, MXD1, TRIM36, NCR3LG1, TPPP3, LONRF1, EIF4E3, KIF13B, ABCC1, SLC9A8, BTG2, SLC11A2, ZNFX1, LMTK1, CYSTM1, PRICKLE2, CERS6, PTK2B, CDC42BPG, PRMT1, GNG2, OLR1, DENND3, EGFR, GRPEL1, CCL5, KDM6B, DMXL2, BID, PPCDC, SIGLEC5, CASP4, MORC3, CAB39, TSR1, STAT5A, ELF3, OTUD4, SLC2A1, CD53, PTPN1, STC1, BIN1, ZC3H12A, GCH1, GPCPD1, ACKR3, PHACTR1, GK, RGS16, RESF1, RDH10, FOSL2, C9orf72, PREP, PRKCD, PTPRJ, PRKCH, MCTP1, NIBAN2, ZNF710, MLLT6, ABI1, IFNGR1, SH3BP5, NLRP3, ERO1A, HYOU1, ITGAX, TP53BP2, AREG, ABCA5, PNP, NHERF1, MAP3K5, ACSL4, ARFGEF3, AMPD3, RIPK2, DAPP1, PPP3CC, GNAO1, ABCA1, SLAMF9, MAP2K1, SRGN, PHF19, RAPGEF1, PLAT, LPCAT1, SRPK1, AGTPBP1, FBL, DDIT3, GALNT18, TDP2, PSD4, UBALD2, NFKBIZ, ACTR3, SLC2A3, HMOX1, EPAS1, CSGALNACT1, ITGA5, SLCO5A1, TLR2, LHFPL2, TYRO3, SLC12A6, CXCL1, AQP9, CPD, PUS7, IFNAR2, TNFSF14, WBP2, DDX60L, VMP1, SLC43A3, PPIF, METRNL, IL1A, STK10, KDM5C, B4GALT1, SENP1, GGT5, CPNE7, GSTO1, MAMLD1, TAF4B, PNRC1, CSF1, HECW2, ESM1, VEGFA, CXCR2, CLIC4, PTPN2, SELL, GPR84, ADGRE2, ZNF200, FAM219A, MSX2, MICALL1, TNFRSF21, DYSF, AK3, ZNF383, BATF, LAMA3, MEDAG, RUBCNL, HNRNPC, TMEM38B, SHQ1, ZHX2, MTHFD2, KCNJ15, DUSP7, NINJ1, ARRDC3, HCK, PLAGL2, KLHL29, IFITM2, TNFRSF1B, OSMR, JAK1, TRAF3IP2, ZNG1A, AGO2, OSM, XPO6, NFKBIE, PSMA6, SHANK2, CXCR4, RNF24, ARHGEF2, SEMA4B, N4BP1, MFHAS1, IRAK2, SERPINB2, QTGAL, LSS, ALCAM, GPATCH2L, PPM1L, FMNL3, TBK1, CD69, IVNS1ABP, CSTB, TATDN2, IFNGR2, NFKB1, CA12, FLOT2, MFSD2A, OSGIN2, SLC39A14, UXS1, ARHGAP31, PREX1, AFAP1, SYN1, HMGA2, TANK, ZFHX3, C17orf58, ACO1, LCP1, B4GALT5, NFKB2, RALGDS, NECAP1, MLPH, ATG2A, SQOR, TSC22D1, PRR7, FOXF1, ZFX, PDK1, RAB8B, PRKAG2, AKAP12, MEFV, PRRC2C, ADAM8, PCNX1, PLSCR1, DENND5A, FNIP2, TNFAIP8, ANKLE2, ACVR1B, ATP2C2, ALOX5AP, SLC28A3, DDX21, MMP1, ARHGAP42, RELA, TRABD2B, TNS1, NUP58, SAMD4B, RCAN1, PATL1, RHOH, FRMD4B, LAMB3, PRR5, HIVEP3, GFPT2, STK35, INHBA, CADM4, HIVEP2

Column: mmc2.xlsx-Table_S4-Table_S4_Primer_sequences_used_in_qRT-PCR
Genes (8): CD36, PTGS2, ACSL1, IL6, NAT10, ACTB, ACSL4, IL1B
